Source: Rummagene, which extracts columns of genes from supplementary tables. Genes are given as human symbols even where the study used another organism, and not in the table's order.

Genes (13): COL7A1, DCT, EDAR, ELOVL3, GPC5, HOXC13, KRT10, KRT15, KRT17, KRT20, KRT25, KRT75, KRTAP11-1
Column: ADVS-9999-e78048-s001.xlsx-Sheet1-Unnamed_1

Paper: PMC13624415
